Paper: PMC12893711
Gene lists read by software from the paper's tables and supplementary files (Rummagene). Names were converted to human gene symbols, whatever the organism studied; row order is not kept.

Column: elife-104978-fig5-data1.csv--TF
Genes (52): PAX5 NFIC ZBTB43 ZBTB11 MEF2C EP300 E2F1 HDAC2 HIC1 ETV6 GATA3 ERG CEBPG SF1 ELF2 JDP2 CHD2 WT1 NFYB MAFB ELF1 CEBPA ZNF267 CEBPB KLF2 PBX3 NUCB1 NFIL3 FOS CUX1 POU4F1 EBF1 CDC5L TFDP1 POU2F2 RFXANK ZBTB7A SPI1 BCLAF1 FOSL2 GATA2 ZFX ATF7 IRF8 E2F7 DDIT3 NMRAL1 DRAP1 REL TCF3 CEBPD TAL1
